Paper: PMC12045681
Gene lists read by software from the paper's tables and supplementary files (Rummagene). Names were converted to human gene symbols, whatever the organism studied; row order is not kept.

Column: 2362489.f1.pdf-1-Antibodies
Genes (9): ACTB, THY1, HSPA6, CITED2, PCNA, KIT, CASP3, ZBTB16, EP300
